Paper: PMC11130641
Source: Rummagene, which extracts columns of genes from supplementary tables. Genes are given as human symbols even where the study used another organism, and not in the table's order.

Column: RA-014-D4RA02598A.nxml--Chain_lengthb
Genes (6): C12orf57, C4A, C5, C6, C7, C9
